Paper: PMC10233107
Gene lists read by software from the paper's tables and supplementary files (Rummagene). Names were converted to human gene symbols, whatever the organism studied; row order is not kept.

Column: fonc-13-1104547.pdf-4-Target_antigen
Genes (5): CD44, FOLR1, FSHR, MSLN, MUC16
